Paper: PMC12432617
Gene lists read by software from the paper's tables and supplementary files (Rummagene). Names were converted to human gene symbols, whatever the organism studied; row order is not kept.

Column: tcr-14-08-4507.nxml-Table_1-Gene
Genes (25): AKT1, ATM, BCL2, CASP3, CCND1, CDK2, CDKN1A, CDKN1B, CDKN2A, CHEK2, EGFR, FOXO3, GSK3B, MAPK8, MDM2, MTOR, PPARG, PTEN, PTGS2, RB1, SIRT1, SRC, STAT3, TP53, XIAP
